Paper: PMC9482901
Source: Rummagene, which extracts columns of genes from supplementary tables. Genes are given as human symbols even where the study used another organism, and not in the table's order.

Column: 216_2022_4292_MOESM2_ESM.xlsx-VANA-1-Unnamed_6; 216_2022_4292_MOESM2_ESM.xlsx-VANB-1-Unnamed_6; 216_2022_4292_MOESM2_ESM.xlsx-VANA-VANB-mixtures-Unnamed_6; 216_2022_4292_MOESM2_ESM.xlsx-stability_study-Unnamed_6; 216_2022_4292_MOESM2_ESM.xlsx-example_calculation-Unnamed_17; and 1 more
Caption: Supplementary file2 (XLSX 181 KB)
Genes (6): C2, C3, C4A, C5, C6, C7
